Gene lists read by software from the paper's tables and supplementary files (Rummagene). Names were converted to human gene symbols, whatever the organism studied; row order is not kept.

Genes (5): CA9, CEACAM5, ERBB2, L1CAM, PROM1
Column: 40265_2019_Article_1071.pdf-0-Target_antigen; 40265_2019_Article_1071.nxml--Target_antigen
Caption: Remarkable clinical responses using CAR T cells for the treatment of CD**1**  Selected, published clinical studies with chimeric antigen receptor T cells for solid tumorsαFRCAIXCD133CD171CEACEACAM5GD2HER2Mesothelin

Paper: PMC6613829
